Gene lists read by software from the paper's tables and supplementary files (Rummagene). Names were converted to human gene symbols, whatever the organism studied; row order is not kept.

Genes (5): CCL2 CXCL8 GATA3 IL6 TIMP1
Column: Table_1.xlsx-Hoja1-Unnamed_16

Paper: PMC11035822
